Source: Rummagene, which extracts columns of genes from supplementary tables. Genes are given as human symbols even where the study used another organism, and not in the table's order.

Genes (698): SLC7A5, ADGRA3, TXNRD3, BACH1, ABHD2, DCAF6, NSD1, GATD3, MAFK, NAGS, TTF1, ZNF768, POLL, PCGF3, ABCF2, PTPN12, SLC9A2, CREBZF, PURB, SHC1, MCL1, ZNF267, MBD6, GAN, PABPN1, SRPRA, COL12A1, FGF2, NIPA1, LTBP2, TMEM92, PLXDC1, TP53INP1, BLCAP, HNRNPUL1, DARS2, RBM41, NACC2, PRKAB1, RGMA, SLC25A44, TRUB2, ZDHHC16, SLC7A2, GOSR1, HNRNPH2, KMT2C, LBR, SLC16A3, SYAP1, CHSY1, SLCO1B3, SLC75A1, AP2S1, ACKR5, PPAN-P2RY11, MMP14, ZNF829, AGTRAP, TUBA1C, FAM219B, NOTCH2NLA, TMBIM6, ANKRD52, KLF8, OTUB1, SPPL2B, EME2, SREBF1, NLGN2, SFPQ, MYBL2, TNFRSF25, EDA, CNOT12, STK25, ZFP91, CCDC47, KEAP1, QSOX2, ZNF582, CNIH4, SBNO1, SDE2, LSM7, ADAMTS5, CELF1, SLC25A42, GNAS, SUCO, MEGF8, TRIM11, WDFY2, LRIG2, AGO3, SVOP, KLHL15, PTAFR, ZNF615, NUDT9, SLC37A4, SIRAL2, DENND11, CD4, HNRNPH3, PRKAR2A, SERBP1, NR2F2, INTS14, POP4, CALCOCO2, PRPF8, FAT1, PKMYT1, THAP6, MGRN1, CCN2, SNX27, USH1G, RAB21, ITGB1, LDHB, KRABD4, RPTN, AK2, IRS4, SOX11, CAMK4, ALDH6A1, SIAH1, SPTBN1, RAN, ILF3, DNPEP, CNBP, TSPYL1, NSFL1C, ZBTB4, TTC39A, KAT6A, ASH1L, WNT7B, CCND1, MTR, KIAA0319L, CMKLR1, ZDHHC4, ARF6, IGSF9, SLC35E4, GPSM1, EZR, SRF, CCDC152, CNOT9, TMEM109, GTF2A1, HOXC6, ZNF878, CD200, VPS36, TBC1D16, ZCCHC24, RAB5IF, ATP2B1, TNPO1, VIPR1, CDK7, MAP1B, DST, RBM12B, AKT2, NCDN, UNC5B, PGAP6, CMTM6, SCMH1, CERS2, PSMC1, USP15, PALM2AKAP2, DDX20, SYDE1, EIF4EBP2, GABBR1, CELSR3, SET, ADK, GARIN1A, ACKR3, HDGF, KIAA0232, DDA1, ZNF514, PGRMC1, NCAPG2, RPL36, NUFIP2, PDZD8, TSC22D3, HOXB4, PWWP2A, MYO1F, CCDC97, TM9SF3, FRAT2, BBS5, CLIC5, SRRM2, ZC3H12C, FAM43B, PERP, CACUL1, IER2, HELLS, BAHD1, RPS4X, KLF2, ABI2, CFD, CACNA1A, ELAVL3, VPS4A, RAB29, ALDH5A1, OXSM, PGGHG, LHFPL2, IL1A, AXL, ZNF682, KDM6B, ARFGAP1, ZBTB18, SEPTIN8, MET, HEXIM1, C2CD4B, FOXK1, AFF4, KIFC1, EPHB2, NOTCH2, RFX4, CTNNB1, ARHGAP35, HNRNPUL2, DARS1, ANP32E, CCIN, BCL11B, LATS1, DUSP1, SCN9A, RCAN3, TMTC2, TGFB1, C21orf58, PLEKHM3, SRCIN1, NFYA, DNAAF3, SNX13, ARFRP1, PCF11, HNRNPH1, MDM2, GLUL, HAS2, TRIM35, DPYSL5, CUX1, SLC9A6, MAZ, TECPR2, PFKL, KREMEN1, SH3TC2, CFL2, ZNF324, DSC2, TRAPPC3L, MED28, MTURN, PNMA3, B4GALT5, ATAD2, DLX4, PTPN4, AP2B1, MED14, CRY2, EBNA1BP2, HTR7, ERCC1, TNPO2, PAFAH1B1, GPAT4, GTF3C2, POU2AF1, CEP126, DPH5, PPP2CB, MYLK3, SYNJ2BP, PPP3R2, CANX, CYTH2, EXO5, LMF2, PHLDA1, MRPS27, MEAK7, NSD2, MIS18A, RBM22, GSK3B, TBC1D24, YOD1, ZBTB47, EMC7, ZNF507, AFMID, ZNF276, CAMK2G, MYOF, EVA1A, PRRC2A, NCAM1, SKIDA1, WAC, HIBADH, ASB16, GRIN2B, NEK8, TTYH3, ZC2HC1C, CPSF7, ZCCHC3, LCLAT1, DNAJB13, TAX1BP1, FBXO44, FAM13B, KMT2D, EDF1, WT1, PTCHD1, MYL6, RTL10, INSR, NLK, KHNYN, SNX16, SESN2, PPFIA1, APEH, SRSF9, SBK1, ADNP, PACS1, KLHDC10, ZNF275, ENTREP3, PRPS1, HEBP2, FBXW11, SLC6A9, RUSF1, IER5, DIPK1B, MAMSTR, KCNE4, PEG10, TRPM3, STC2, FAXC, SCN8A, CDC50A, LENG8, CSNK1A1, CDKN1B, UCKL1, SYNE2, RCAN1, SLC2A13, CAVIN1, CHUK, CCT7, FBN1, KIF1A, ATP2A2, OXNAD1, NR2F6, NHLH2, ZNF367, LGALS3BP, SMUG1, PHF12, PTPRF, PCNX3, CALHM5, CEP170, VMA21, CYB561, MTCL2, IFT38, ABCC1, EI24, EIF4G1, LARP4B, RAI1, PHF23, PTCHD3, JPT2, KBTBD2, CPSF2, IBA57, RCC2, TIMM8A, HTT, RETREG2, UBE2W, FZD6, PPFIBP2, ACTN1, RESF1, ARL6IP1, TRAPPC4, KCNG1, MTCH1, TRAF3IP2, BMF, MFN2, TM2D1, HACL2, ESRRA, SAMD4B, CIC, KPNA6, UBE2D3, CERK, AMOTL2, MARCKSL1, AIFM2, KRIT1, STARD7, CBX6, KLHL21, PHLDA3, PRR14L, UNKL, BEX3, SMARCD2, ANKRD65, TGFBR1, ULK2, GNL3, TMEM119, S1PR1, TMEM9, CDK2, PBX2, PATZ1, RER1, NFIC, METTL18, ZNF451, PIGR, EPB41L3, ATXN2L, DET1, TDP2, TUBB4A, CHD8, PIAS2, SLC25A39, PPP3R1, RUNDC3B, EIF4A1, LRRC15, SPAG16, MMP21, SMAP2, CDCA8, RBMS1, ORC6, CARHSP1, ACAP1, MBD1, ANKFY1, IREB2, ELK1, NUCKS1, LIF, XIAP, RASSF3, IRF3, BAZ1B, TRIM28, THBS1, TRAPPC10, XKR6, JPT1, INO80, CNOT10, PRRT2, TM2D3, PPP1CC, EEF1D, ZNF497, ZBTB48, INCENP, XPR1, PELP1, PHYKPL, MXD4, KIF3A, REL, YLPM1, MBOAT7, CEP89, BLTP2, C18orf32, MED4, SPPL3, EREG, FAM171A1, ADCY6, PIDD1, GIGYF1, BTN3A2, ETHE1, KIAA1328, CITED2, STRN4, COLGALT1, APP, TNRC18, CCNI, RRM2, F2, SUPT5H, MCM3, GATAD2B, STK4, PBRM1, PCYT1A, RABL6, SOCS1, BCAS4, ASPNAT, ABCF1, SSR3, BAX, CAND2, ATP13A3, TXNIP, WHR1, XPO1, SACM1L, PPP1R12C, SPARC, H2AX, SMC3, TEAD1, ANKRD18A, THOC2, TRABD, KMT2A, FGFR1, CTDNEP1, TRIM41, DYNC1H1, PXMP4, CD63, EEA1, FBXW8, TNPO3, CXCL3, HMGA2, ACSL6, HSD3B7, POLB, STX1B, PCMT1, TEF, MED18, CAMTA2, MTA2, NFE2L1, DYNLL2, HMOX2, BCL11A, FPR2, CCDC9, ZC3HC1, DCTN4, ITGA3, ISCA2, SRCAP, RFXANK, SPOP, TBC1D2B, RAPGEF6, NR1H2, MYL5, ZNF776, ACLY, SESN3, RPL31, TMEM50A, MLLT6, EIF5B, CCR4, SIX2, MAN2B1, TRIM72, HOXB3, MGST3, PNMA8B, CYCS, PICK1, SNX19, POLR3G, DHCR24, FGFR1OP2, PRC1, SYNCRIP, FOXJ3, PIP4K2B, MELTF, EIF3I, PXDN, ESM1, HNRNPL, MIDN, BTBD3, SFMBT1, FBXL19, ETV3, EZH2, MLF2, NFKB2, ATXN7L3B, SLC25A28, HK1, BRSK1, ESYT2, TEP1, C6orf136, PHACTR2, VPS11, SOX12, DLL1, RIPOR2, ATP9A, KIAA2013, WDR13, MEPCE, PPM1A, STK35, BCL2L2, ARHGAP27, ARSL, MBNL1, QSOX1, TARBP1, DDOST, HNRNPD, PLPBP, SLC7A1, OGFOD3, LRRC3C, HNRNPU, ERGIC2, TELO2, GPR157, CAPN15, HYAL3, TPCN2, VILL, GSTCD, PHF21B, ACO2, PAK3, RABAC1, TMEM250, TMED4, PUS1, CSF3, DDX5, ENPP5, ALMS1, HSP90B1, INO80E, ZNF844, TSPAN11
Column: mmc4.docx-0-Target_gene

Genes (157): FGFR1, VPS4A, PXDN, TRPM3, CSNK1A1, CCT7, MEAK7, HELLS, HNRNPH3, TRAPPC10, KPNA6, MGST3, JPT1, MYL6, HNRNPUL2, POLB, HSP90B1, ACO2, SERBP1, CDC50A, FOXJ3, NFE2L1, HNRNPD, EEF1D, RCC2, SET, GLUL, HTT, CAMK2G, DDX5, HK1, NSD1, KEAP1, IRF3, ORC6, HMOX2, GTF3C2, ABCF2, SUPT5H, KRIT1, ZBTB48, SESN2, SMC3, ABI2, STK4, MBD1, RAB21, UBE2D3, PRKAB1, QSOX1, PHACTR2, STC2, CHUK, IL1A, NSD2, MMP14, EDF1, LATS1, MAZ, H2AX, CTDNEP1, HNRNPU, HNRNPL, CTNNB1, FBXW11, RPL36, CYCS, MDM2, NSFL1C, BACH1, DHCR24, MTCH1, MTR, PSMC1, PPFIA1, ATP2A2, MBOAT7, TXNIP, LARP4B, MED4, CFL2, IRS4, ADK, EZR, SFPQ, CYTH2, NUFIP2, MFN2, PPP1CC, CDKN1B, HNRNPH1, PPP2CB, ABCF1, MLF2, RAPGEF6, MCM3, EIF3I, RAN, PABPN1, APEH, TBC1D24, MGRN1, PRRC2A, TMEM9, DUSP1, GNAS, RPL31, LGALS3BP, LDHB, MCL1, AIFM2, BAX, SEPTIN8, TMBIM6, HAS2, AMOTL2, NFIC, PHLDA3, TPCN2, SPTBN1, PTAFR, STK25, XIAP, HNRNPUL1, TNPO1, ERCC1, MAFK, DCTN4, SHC1, TAX1BP1, ABCC1, WAC, RPS4X, SMUG1, IBA57, GSK3B, SRSF9, ALDH6A1, THOC2, APP, GOSR1, KMT2D, SOX12, EIF4G1, USP15, INO80, CHD8, ACTN1, PRPS1, CCDC47, RCAN1, CFD, CREBZF, CARHSP1, CCR4, SUCO, LMF2
Column: mmc6.xlsx-KEAP1-Supplemental_table_6_The_hsa-miR-532-3p_potential_targets_for_response_to_oxidative_stress

Paper: PMC11847473
